Paper: PMC11793774 (part 13 of 25)
Gene lists read by software from the paper's tables and supplementary files (Rummagene). Names were converted to human gene symbols, whatever the organism studied; row order is not kept.

Column: ppat.1012456.s006.xlsx-Smooth_Muscle-Unnamed_0
Genes (282): EDIL3, SCARA3, CRIP1, TSC22D3, TPT1, TSC22D1, AHNAK, HACD4, NCBP2, NR4A1, ADH1B, ISCA1, SELENBP1, SERTAD3, RPL10, LUZP1, NHERF2, GNG5, GRAMD2B, IGF2, TBX2, RPS21, PTGDS, NID1, TFPI, PLXDC1, TSC22D2, COL8A1, ST7, SH3D19, PFDN5, MT-ND6, SFTPC, FKBP5, LRRC41, GCN1, VWF, DMD, CFH, PTP4A2, PPDPF, TXNIP, RGN, EMC6, HIP1, CACNA1C, IGFBP6, RSL24D1, SYNE1, TGFBR2, TMEM179B, TBC1D13, MTUS1, IFI27, C1RL, RPL3, PTH1R, RAD21, CCN3, DES, RPL15, TMOD1, CCN1, NEU1, SRP14, RPL32, COX4I2, VIM, EEF1G, FMOD, CDK4, PCDHGB5, SMARCC1, HNRNPH2, MACF1, SH3GLB2, KLF6, TCIM, MARCKSL1, LDAF1, NR3C1, JUND, FHL5, STOM, AKAP8L, G0S2, HINT1, SLC38A1, LAMTOR5, LPL, EIF4B, CRLF1, RPL8, RAB7A, GOLGB1, MT1X, ITPR1, EPS8, PRKG1, QSOX1, RPL24, SPRY1, CHD3, FOSB, MT1E, GMFB, C7, CYCS, MX1, ATF3, SERTAD1, MGP, ZNF106, BTG2, CHRDL1, EPDR1, MICB, TIMP1, ANKZF1, RPS5, PLCE1, SGCE, WDR45, SLC22A17, PSMB9, RAB5A, RPL35A, CLU, ANAPC16, VMA22, C1R, DAP, MT2A, BTG1, CFD, RPS16, TCF21, GPX3, TMBIM6, JUN, MYH10, PPP2R5B, INPP4B, RPL6, STAT1, YBX1, FST, TMEM59L, TGM2, MT-ND4, ABI3BP, IGFBP2, SYNM, ABR, MRPL33, TSPAN3, NES, RPS23, LGALS3BP, TRIP6, CHN1, HERPUD1, KDSR, RAB13, RBPMS, RHOB, BST2, PTP4A3, PTN, NPM1, ZC3H10, H1-0, MTURN, RACK1, BMPR2, ARHGAP6, RPS9, DEK, PDGFRA, CCN5, RPL5, ELN, ID2, WWTR1, CD74, COL3A1, FOXO3, SH3PXD2A, CHCHD2, MT-ATP6, APOL2, GRHPR, NUCLEOLIN, MOB4, EEF1A1, TTC3, RPS12, CALCRL, UQCRH, THAP7, ZC3H11A, TPM4, APOLD1, SLIRP, ECRG4, FAXDC2, C1QBP, CA4, EGR1, PMVK, RPS18, SELENOF, DPT, IRF9, HOPX, FILIP1L, APOE, C1QTNF5, C11orf96, CCNL1, IL1R1, ATP2A2, GPC6, MDK, DNAJB1, B2M, EMC7, PLPP1, EDN3, SPTBN1, CEBPD, SLC2A3, GPX1, POLR1D, MAGED2, SRSF7, ETS1, VWA8, TJP1, RPS20, SAMD4A, IFI6, SOX5, EIF3H, CSRNP1, CPED1, SHISA5, PDE5A, EIF3E, ZBTB16, PAM, APBB2, DUSP1, FOS, SEC24D, SPARC, EEF2, RPL13, VSNL1, NAPA, PSME1, EPAS1, RPL39, PLAAT3, C1S, RARRES1, FRZB, PSMB8, THY1, MYH11, RPL23A, SFTPA1, PABPC1, CD9, ZFP36, RPL18, RPS4X, MFAP4, AKAP12, NSA2, EIF3G, WWOX

Column: ppat.1012456.s006.xlsx-T_cells-Unnamed_0
Genes (105): ACOT7, TSPAN2, SAMSN1, ISG20, NIBAN1, SLC2A3, RPS2, CTSW, MT-ND4L, IRF9, LGALS3, CSF1, JUNB, KLF2, DNAJB1, RAP1A, INSIG1, ITM2C, KLRG1, MT2A, COXFA4L3, ZFP36L1, JAML, ERN1, SARAF, RPL9, CMC1, FKBP5, ISCA1, PSME1, ANXA2, HSPH1, MT-ND6, CST6, MX1, MOB4, SERPINA1, RBPJ, NABP1, ANXA5, STAT4, CDKN1A, TIMP3, SLC38A2, CD74, ARID5B, HSPD1, RPS20, MT-CO1, SCN2A, GZMM, GPR65, BTG2, PGGHG, MT-ND4, CD52, DYNLT1, ITK, METRNL, IFI27, PARP8, CXCR4, DNAJA1, PSME2, EIF3G, PLAC8, COX7C, PLAAT4, RGCC, HSP90AA1, RPL7, GPR183, MT-ND2, APOL2, RPL37A, RPS3, NR4A1, S100A6, RPSA, FGL2, MT-ATP6, HSPB1, SOCS1, RPL22L1, AHI1, ISG15, RARRES1, H1-4, ZNF331, IFI6, AHNAK, ICOS, XCL1, EFHD2, GZMA, MTSS1, MT-CO2, MT-ATP8, DUSP5, CD9, ID2, RGS1, CRIP1, RPL13A, NFKBIA

Column: ppat.1012456.s006.xlsx-Vein-Unnamed_0
Genes (362): SCN2A, FBXL7, VCAM1, ELOC, TLL1, TUBB6, ROBO4, TNFSF10, CYTH2, PTPRK, UCKL1, TOMM22, SPRY1, MT-ND4L, GRB14, CD81, CYYR1, TNFAIP3, RGS5, DEK, CADM3, DELE1, MT-CYB, PCF11, DACH1, SPTBN1, ZBTB16, MT1X, ZHX3, SLAMF1, ABCB1, PRKCE, SFMBT2, AFF3, IRF9, PIK3R3, MAT2A, RPL13, LIFR, TSC22D2, MAFF, TAC1, RAB8B, ACTR2, ATF6B, TM9SF3, AFF1, IGFBP4, RSPO3, PSMA1, ACTR3, TMEM100, PDE4B, FAF1, LDLR, EIF3G, ICAM1, ACTG1, PPP3CA, LPL, IRF1, NCKAP5, MT-ND5, IFI27, MEF2C, TBCB, EXT1, KLF6, IFIT2, S100A13, IFNAR2, CYTH1, RNF115, KBTBD2, NFKBIA, ST6GAL1, FAM167B, CTSC, DLC1, FAM162A, DAP, PRXL2A, RPS12, EXOC4, RUNDC3B, SNRPD2, TIFA, EIF4G2, EEF2, MT-ND3, FRZB, CD82, CSNK1E, TSC22D1, RPS23, TNIP1, SMCO4, C11orf96, RBM17, HSPB8, PICALM, NDRG4, PALLD, RILPL2, SERTAD1, RNASE1, C1orf115, CTIF, PDE4D, PPP2R5A, AIP, FOXN3, GADD45B, KANSL1, SREK1, SLC2A3, FOSL2, UBE2D3, ATF3, TMCO1, CCNY, JAK1, CEMIP2, S1PR1, TMTC1, SOD2, RPL6, LYZ, CLEC14A, CLDN5, SELE, MLF1, STAG1, ARL15, RELB, DENND1A, MAML2, TSPAN14, HDAC9, TCF12, MT-CO1, GNA13, SNTB1, MIDN, ADRB1, RPS20, TEAD1, HOPX, RPS24, DOCK9, PM20D2, SERPINB6, DNAJB1, KTN1, TGM2, RPL18, TSC22D3, APBB2, CD9, GCH1, RIGI, RPS4X, PDE1C, SKIL, MT2A, BTG2, JUN, KIAA1549L, CCNL1, ZNRF3, SLC51A, MT-ND6, DHX36, NDUFA1, PABPC1, IGFBP2, PTPRM, PSMB9, KALRN, EDN1, ARRDC3, TM4SF1, AIG1, ARL5B, IGFBP6, GPR146, PMAIP1, RGCC, RPL31, ZBTB46, FAXDC2, PLTP, PTPRB, C6, MMP16, RPL39, BCL3, MAP3K8, KIF5B, CEBPD, DDIT4, MOB4, FTH1, IFIT3, RPL35A, PRSS23, ATF4, CD34, MAP4, MFAP4, PLAAT4, KCTD12, TRIR, NKAIN2, GIT2, RPL36AL, TRIB1, CCN1, RAB13, MRRF, SLFN5, KLF2, RPS18, TXNIP, ADA, ITM2A, CCN2, MICOS13, ZFP36, VEGFC, SBF2, MAGI1, RNF144B, GPX1, TSPAN13, CCND1, SLC25A43, EGR1, PRIMPOL, H2AX, BIRC3, ALAS1, NOP14, NUCLEOLIN, MT-ND4, SPARCL1, MT-ND2, KIF1C, GLUL, COPS8, NAP1L1, CDKN1A, MYL9, RP9, RPS9, PDK4, JUND, FKBP5, RPS16, CLU, ZNF446, IFIT1, SERPINH1, SAT1, NR4A1, LRMDA, LACTB, SLC6A4, XBP1, PTMS, AKAP12, MINDY4, MT-CO2, TPK1, STX12, SERPINE2, MYO1D, B2M, ADAMTS1, ZC3H12A, TBC1D5, TNFRSF10A, CD74, CXCL3, ADIRF, CASP10, RPL5, TIMP1, SLC27A5, AMOTL2, ITGA6, RBMS3, ACKR1, SERBP1, EXOC6, ARF4, NHERF2, RAMP3, TIPARP, PTPRG, STK17A, RPN2, RPL24, ADGRL2, C2CD4B, THAP12, MT-ATP6, ACACB, RPS5, HIF3A, CCNI, ERO1A, TPT1, COMMD10, ARHGDIB, FOXF1, PTGDS, PIM3, OST4, ARPC5L, SOCS3, TBC1D10A, SSH1, FN1, SAMD9L, IGFBP7, NCK1, RAB11FIP1, SGCE, TNFRSF6B, ST3GAL1, PHLDA3, CWC27, RPL22L1, STAT1, CADM1, PALMD, SGK1, SLPI, GCN1, MYO1E, NXPE3, CSRNP1, UBB, COX5B, EIF1AX, MX1, SRSF5, CDK14, DUSP1, MBD5, HNRNPH3, IFI6, ZC3H10, APOE, TXNDC17, RABGAP1L, CSDE1, ANKRD37, CDC40, TACC1, JUNB

Column: ppat.1012456.s008.xlsx-CD163_MRC1_Mac_2dpi-Unnamed_0
Genes (120): ISG15, NT5C3A, FMNL2, PLAAT3, ADAMDEC1, PLBD1, RAB44, IFI44L, SAMD4A, ADAR, IFIT1, SDC3, RSAD2, SERPINE1, JAK2, MPP1, RBPMS, PLAC8, IFI16, GIMAP4, OASL, OAS3, SLC25A6, MOCOS, IFIT2, MT2A, EIF2AK2, S100A8, SASH1, SP110, UBE2L6, CCL2, SAMTOR, APOL2, IFI44, CPM, SP100, ACP5, IFI35, RABGAP1L, PML, IFIT3, SAMD9L, LAP3, MX1, IL1RN, S100A4, PSMB10, IFIT5, FOLR2, SAMHD1, CXCL10, CXCL11, SLAMF9, DDX60, ADORA2B, S100A9, IGF1, TNFSF13B, CMPK2, STAT1, ATP5MC2, TNFSF10, CD14, MX2, SLFN13, DDX60L, BST2, PARP14, IFI6, IFI27, IDO1, S100P, SYN2, APOBEC3A, CDA, PLA2G4C, SRGN, IRF7, ZNFX1, SCIMP, RIGI, NIBAN1, LGALS3BP, SPATS2L, PLAAT4, FOS, RNF213, TRIM5, PSME2, GBP3, GM2A, OAS2, ISG20, CGAS, DNPEP, APOL6, TMEM123, SLFN5, NAPA, PI4K2B, SMC6, SRGAP2, APOBEC3H, CCL8, DENND1B, ALOX5AP, EPSTI1, OAS1, SIGLEC1, ITM2B, CD52, HERC6, PSG7, PIK3AP1, STAT2, DHX58, PSMB9, KCNH7, HERC5

Column: ppat.1012456.s008.xlsx-CD163_MRC1_Mac_NX-Unnamed_0
Genes (23): MPC2, ADORA2B, FTH1, ENO3, S100A8, PLBD1, FN1, S100A9, APOC2, FABP4, MCM7, CELA2B, G0S2, PTGDS, SAMTOR, FOS, SCD, PLAAT4, VMO1, RBPMS, MOCOS, CHI3L1, IFI27

Column: ppat.1012456.s008.xlsx-CD163_MRC1_TREM2_Mac_2dpi-Unnamed_0
Genes (167): NMI, PSME1, SAMTOR, SCIMP, EPSTI1, CXCL16, PLAAT4, IRF7, CASP1, NPM1, RIGI, AQP3, ITGAX, PPARG, ASAH1, SP100, VAMP8, KCNH7, HERC6, RSAD2, DUSP1, CXCL10, NUCKS1, PSMB9, APOBEC3H, STAT2, NAPA, SDC3, MRC1, CD38, TREM1, NT5C3A, TIMP1, EEF1A1, GBP3, IFI44L, IFI44, C1QB, RTCB, ITM2B, PLAC8, APOBEC3A, SHISA5, LY86, DNPEP, CKB, RAB8A, COXFA4, SIGLEC1, DDX60, ACAD10, GPNMB, CHIT1, PSME2, LIPA, S100A8, RNASE6, MX1, ARNT, DDX60L, TNFSF13B, PABPC1, LILRB4, ADA, BTG2, SPATS2L, CD52, APOL6, PLAAT3, CMPK2, OAS3, LTA4H, PSMF1, CCL8, OASL, OAS2, ALOX5AP, JUN, HMOX1, C1QC, BST2, OAS1, SRGN, CD44, ISG15, CD36, ADAR, CYP3A5, HERC5, RARRES1, IL1RN, PARP14, SAMD9L, STAT1, CD14, CPM, TNFSF10, MPP1, C5AR1, SLC25A6, IFIT3, ISG20, PLA2G4C, DSE, PML, IFI35, SLC38A5, RBX1, CLEC2B, UBE2L6, CXCR4, NSA2, MMP9, CXCL8, BCL2A1, DHX58, RACK1, SAMD4A, ATF4, APOL2, CCNI, SERPING1, GPX1, DTX3L, IFI6, MX2, CCL18, FOS, GPCPD1, CEBPB, PSMB8, PSMB10, CHI3L1, GIMAP4, HERPUD1, IFI27, LGALS3BP, TMEM123, SP110, IFIT5, LAP3, ACP5, EIF2AK2, SLFN5, CFD, IFIT2, CD83, ADORA2B, SGK1, CCL2, EEF1B2, RBPMS, CXCL11, GCN1, FMNL2, MPEG1, CD9, RNF213, IFI16, NIBAN1, CDA, EEF2, CHCHD6, IFIT1, UNC93B1, COXFA4L3, DYNLT1

Column: ppat.1012456.s008.xlsx-CD163_MRC1_TREM2_Mac_NX-Unnamed_0
Genes (119): AIF1, ALOX5AP, VIM, APOL6, LGALS3BP, RNF213, MS4A6A, CDA, APOBEC3A, GBP7, LILRB4, AKR7A2, GBP3, TREM1, MGLL, PLP2, BST2, SERPING1, OASL, PPARG, CYP3A5, PROS1, RARRES1, LTA4H, TIPE3, COLEC12, CD36, CD14, PLAAT4, EPSTI1, LY86, MARCO, CHI3L1, ACP5, CTSH, SDC2, RNASE6, CXCL11, CCL2, CYP27A1, RETN, SDC3, CXCL9, ACO1, IL2RA, SCIN, ARNT, SQSTM1, RAB13, IL18BP, IFI44L, STAT1, SAMTOR, GIMAP4, MX1, LAP3, IFI6, OAS1, PLAC8, FABP5, GRB2, CHIT1, PSMB10, MMP14, FYB1, CRIP1, IFIT3, IRF1, PSME2, VAMP8, CD44, UBE2L6, PSMB8, CXCL10, C1QC, FABP4, CXCL8, IFIT2, FNBP1, CCL4L1, COXFA4L3, PLAAT3, CTSD, SMCO4, PLTP, IFI27, MARCKSL1, IDO1, ACAD10, CYP2S1, MMP9, RBPMS, PSMB9, GIMAP7, IRF7, C5AR1, CD9, APOL2, CCL18, SUCNR1, GPX1, DHRS7, PSME1, MRC1, TNFSF10, CIMAP1B, CHCHD6, ISG15, SYN2, SAMD9L, CCL8, JAK2, COXFA4, MX2, CPQ, CSTA, EEF1A1, SLAMF8, DSE

Column: ppat.1012456.s008.xlsx-CD163_MRC1-_Mac_2dpi-Unnamed_0
Genes (396): JUN, IRF1, PSMB10, ADAMDEC1, EML4, PXN, NAPA, ABCA1, ACAD10, SERPING1, PSMA5, HSBP1, CD40, RASSF3, NPL, KCNMA1, TRPS1, SGMS1, ISG15, RNF213, ACSL5, EIF2S2, SOCS1, PLD3, AGK, IL13RA1, CHST11, ARF5, LCP2, DDX60, TRANK1, CD36, ATOX1, RGS10, NUMB, ETS2, SQSTM1, SP100, CNIH4, NFKB1, PLAAT4, DAAM1, LILRB4, PLAU, SYN2, SAMTOR, RBM47, FCN2, ERBIN, CEBPD, LGALS3, STYXL1, VASP, KDM6B, NXPE3, IRF7, IFI27, LGALS3BP, RAP1A, PTPN12, PREX1, UNC93B1, CXCR4, GSK3B, MPP1, MMP9, CALR, ZNFX1, PSMF1, DAPK1, PRDX6, PPARG, TALDO1, TKT, AMZ2, SCARB2, RNF130, SLFN13, IFI44L, MAP3K5, MAML3, GATAD2A, RAB20, SLFN5, CYBA, CTSH, DHX58, SIGLEC5, SARS1, STX3, SYK, HARS1, IFIT2, MX1, NMI, PHF11, ZFAND3, IFI16, GNG2, RETN, FNBP1, SLC43A3, SLC25A37, CCL8, CGAS, BHLHE40, PRDX5, CXCL10, GBP7, TCF7L1, GADD45B, APOBEC3D, NOTCH2, SMAP2, SAMD9, CAB39, RRAGD, SPATS2L, CXCL8, RAB7B, BCL2A1, ID2, FGR, RESF1, DNASE2, MRC1, BTG2, LAP3, CFD, IFI6, PELI1, VMO1, ITGAX, LPP, EGR1, PLAC8, FKBP5, TNFSF14, PRKCB, IL1RN, ANKRD44, PPP1R35, CASP1, BORCS7, NUCKS1, LENG8, CTSL, CD68, ITCH, COXFA4L3, STAT5B, CCND1, KCTD14, ERO1A, SNN, CCL7, DSE, HERC5, CD86, TFPI2, SIGLEC1, CLEC2B, MDM2, PLEK, CD14, RIGI, PLAAT3, IL15RA, CYSTM1, TRAF3, FPR3, HNRNPC, JMJD1C, BST2, ASH1L, CEBPB, MPZL1, SLC8B1, LIG1, ARHGAP24, TREX1, APOBEC3H, ADAM17, SHFL, IGFBP7, ATP9B, PARP14, ALOX5, ALCAM, APOL6, MAP1LC3B, CPM, RNF114, NEDD9, OAS3, TNFSF13B, FMNL2, RTCB, MARCKSL1, YPEL3, ADAM28, ATP6V0A1, CD52, YY1, FCAR, CCRL2, CAMP, LAIR1, MRPL40, CD300LF, CERT1, RALGAPA2, FBXO6, PI4K2B, HERC6, NR1H3, CD38, PSMB9, PPP3CA, CTSB, TUBA1C, JAK2, ADAP2, NBR1, SLC38A5, ALOX5AP, MYO1F, MBP, RGS2, IQSEC1, TMEM123, VAMP8, NAAA, GBP3, FCN1, DENND4A, WBP1L, GAB2, LILRA1, SH3BGRL, ELOVL5, TUT7, CD83, IFNGR1, TANK, CACNB4, IFI35, MANBA, SH3BP5, STAT1, MX2, PHACTR1, CPVL, HMOX1, SORL1, VSIR, RUNX1, ABR, MPEG1, UBE2L6, CNN2, DRAM1, MID1IP1, RGL1, LAPTM5, CASP5, TCF25, RBPMS, IFIT1, PICALM, GCH1, CEP85, BTG1, SCIMP, PLBD1, TNFSF10, DYNLT1, CD47, DMAP1, ADA, KYNU, EPSTI1, MAP4K4, PABPC1, ASAP1, OASL, SS18L1, EREG, MRFAP1, APOBEC3A, COXFA4, FABP5, DUSP1, ACOD1, REL, USP8, SCIN, OAS2, CMPK2, CD44, S100P, TREM1, INSIG1, TNK2, OAS1, TNNI2, SNX10, VCAN, PSMD11, ANXA5, CSF1, KCNH7, BID, PLA2G4C, C5AR1, NEURL3, TBC1D14, JAK1, FOXN3, RSAD2, CKB, CCL4L1, APOL2, S100A4, CIRSR, C3, SPAG9, ISG20, NLRP12, MOV10, PSMB8, HERPUD1, GIMAP4, HPCAL1, GSAP, TGFBI, LYST, BASP1, ADK, CXCL3, HSH2D, SEMA4A, GBE1, PHLDA2, NT5C3A, NAGK, ACTN1, IFIT5, G0S2, P2RY8, SDC3, SLC12A6, ADORA2B, IL7R, APBB1IP, KATNBL1, ATP6V1C1, DNPEP, BAK1, ARHGAP18, LRP1, CD9, CD81, RAD51B, RNF149, ABTB3, SGK1, CAMK1D, VPS13D, IFI44, LTA4H, SAMD9L, DNMT1, IFIT3, BRAF, PGD, DOP1B, PSMA4, LITAF, IRAK3, CXCL11, DTX3L, LAMP1, LSM2, MORC3, SAMD4A, MTMR3, SEMA4D, TMEM14A, LCP1, ZEB2, ARHGAP26, AAK1, FNDC3B, CNST, TXNRD1

Column: ppat.1012456.s008.xlsx-CD163_MRC1-_Mac_NX-Unnamed_0
Genes (211): PPP1R15A, ATOX1, IRF7, CIITA, BTG1, GM2A, SCARB2, ACSL5, PREX1, B2M, NCOA4, LMAN2, PLAAT3, SLC2A3, SNX9, KYNU, SAMD4A, LIG1, MPEG1, MCEMP1, BATF3, JAK2, RBPMS, MT1E, NPC1, IL1RAP, MTHFD2, YPEL3, FABP5, MT2A, ABTB3, PID1, PTGER4, UPP1, S100A10, CASP5, APOL2, LIPN, DSE, ANXA5, SPMIP1, COXFA4, RILPL2, IGFBP7, SLC7A7, LAIR1, GBE1, STYXL1, IL21R, SQSTM1, OAS1, CXCL8, RGS10, TREM1, UBE2L6, CD38, RNASET2, IFNAR2, CD14, LILRA6, CEBPB, GBP7, CIAO2A, GBP3, CIMAP1B, VCAN, INPP5D, PSME1, SETDB2, CCL8, PSMB9, CPM, FYB1, SAMHD1, DCXR, TNFSF13B, IGFLR1, AIM2, IFIT2, CSF1, TNFRSF21, IFI44L, RELB, LAP3, ERBIN, VAMP5, SIGLEC1, LIMS1, SLC38A2, JAK1, SLC16A10, CPQ, SOD2, DOCK8, OPTN, GPR137B, FLNA, MX1, PM20D2, SAT1, ASAP1, TXNRD1, LGALS3BP, UCP2, MMP9, OSBPL8, COXFA4L3, PNP, RHOQ, LGALS3, ANKRD22, IFI27, FCGR1A, IFI6, WTAP, ACP5, IFIT3, STAT1, ISG20, INSIG1, CASP12, MGST3, PRDX6, IL18BP, G0S2, SYN2, TGM2, PARP6, SLC7A11, TNFSF10, EPSTI1, ADAMDEC1, CD44, NCF1, SPIRE1, TMSB10, ITM2B, ADAP2, S100A4, GIMAP7, PLAAT4, SLC38A1, ALOX5AP, PSMB8, RNASE6, APOL6, SDCBP, VMO1, SERPING1, BST2, SPAG9, TRANK1, CXCL11, TMEM176B, TIMP1, PLA2G4C, PLAC8, ETS2, GDF15, CXCL9, IFI16, C5AR1, SDC3, SPATS2L, PPARG, ATP1A1, PSME2, MX2, RUNX3, FGR, PSMB10, MT1X, PICALM, CTSZ, DNMT1, ISG15, RAB13, NFKB1, CXCL10, FMNL2, SRGAP1, MS4A6A, CD300LF, ANPEP, UBASH3B, SDC2, DHRS9, RNF213, SUCNR1, PRPF31, SLAMF8, SGK1, SATB1, CD33, CD40, TNFRSF1B, CLEC2B, ATP6V1A, AGFG1, HUWE1, ITPR2, BATF, ITGAX, ATP13A3, GIMAP4, OASL, PHACTR1, TNIP1, IRF1, GLRX, MEF2C

Column: ppat.1012456.s009.xlsx-CD163_MRC1_Mac_2dpi-Unnamed_0
Genes (13): IL1B, ISG15, CD52, GBP3, PLTP, MX1, CXCL3, CXCL8, IL7R, CELA2B, IFI27, CXCL10, ADAMDEC1

Column: ppat.1012456.s009.xlsx-CD163_MRC1_Mac_NX-Unnamed_0
Genes (14): CCL24, CPVL, SYN2, SOD2, PTGDS, CHIT1, APOC2, MT2A, GBP3, CCL18, PLD3, IFI27, HMOX1, CXCL10

Column: ppat.1012456.s009.xlsx-CD163_MRC1_TREM2_Mac_2dpi-Unnamed_0
Genes (32): OAS1, FMNL2, RGS1, ISG20, SDC3, CCL3, LILRB4, TNFSF10, IDO1, IFIT1, CCL8, HERC5, CCL4L1, IFI6, PLAAT3, CXCL10, GBP3, ID2, ADAMDEC1, APOL2, C3, IFIT2, CXCL8, S100A4, IFI27, MX1, ISG15, AZU1, PLAC8, CD52, LGALS3BP, PLTP

Column: ppat.1012456.s009.xlsx-CD163_MRC1_TREM2_Mac_NX-Unnamed_0
Genes (34): RARRES1, APOL2, APOC2, C3, FOS, VMO1, LMNA, CTSH, CEACAM5, IFI6, RGCC, HTRA1, GBP3, CXCL3, CTSD, SMPDL3A, SOD2, IFI27, CCL2, PLAAT3, CXCL10, SYNGR1, CRIP1, S100A4, CXCL11, C1QC, IRF1, PLAC8, IDO1, HMOX1, MX1, AZU1, SYN2, CTSL

Column: ppat.1012456.s009.xlsx-CD163_MRC1-_Mac_2dpi-Unnamed_0
Genes (23): AIM2, CXCL13, CCL5, TNFSF10, LGALS3BP, MT1X, VMO1, PRTN3, CTSH, C3, AZU1, SERPINA1, IFI27, IGFBP7, FABP5, TGM2, DNAJB1, CYP27A1, PLEK, PLSCR1, ADAMDEC1, RGCC, LGALS3

Column: ppat.1012456.s010.xlsx-CD163_MRC1_Mac_2dpi-Unnamed_0
Genes (17): S100A9, CXCL8, RBPMS, PSG7, CXCL3, FOS, CD4, IL1B, CD14, RNF167, S100A8, CHIT1, LYZ, APOBEC3A, MOCOS, SAMTOR, ADORA2B

Column: ppat.1012456.s010.xlsx-CD163_MRC1_Mac_NX-Unnamed_0
Genes (28): SAMTOR, ADORA2B, MARCO, PTGDS, FABP4, VSIG4, RBPMS, CXCL10, IFI6, CHI3L1, SCD, S100A8, MOCOS, S100A9, CEACAM5, MS4A6A, PLBD1, SYN2, FN1, CSTB, CPVL, MCM7, NFKBIA, CHIT1, APOC2, ENO3, FOS, HMOX1

Column: ppat.1012456.s010.xlsx-CD163_MRC1_TREM2_Mac_2dpi-Unnamed_0
Genes (40): ALOX5AP, CXCL8, JUN, CD44, HMOX1, ACAD10, FN1, NFKBIA, CXCL3, BTG2, ID2, ADORA2B, FOSB, GPBAR1, PPARG, CCNL1, DUSP1, CHI3L1, CCL3, CD14, CD69, RGS1, RETN, FOS, IL1B, SGK1, KLF6, VMO1, APOBEC3A, CHCHD6, ABCG1, KLF4, CD83, CTSL, RBPMS, SAMTOR, ADAMDEC1, ZFP36, CFD, ATF3

Column: ppat.1012456.s010.xlsx-CD163_MRC1_TREM2_Mac_NX-Unnamed_0
Genes (39): C1QC, ARHGAP32, CXCL8, PSME2, FN1, CTSD, TNFSF10, CFD, APOL2, CD9, LDHA, DSE, SAMTOR, DUSP1, STAT1, RBPMS, PSMB10, CD83, TXNIP, HTRA1, CXCL9, AZU1, PSMB9, SLAMF8, GPX1, PSMB8, C3, NFKBIA, JUN, PPP1R15A, CHIT1, SERPING1, PLAAT4, SYN2, CEACAM5, AIF1, RETN, FABP4, IFI6

Column: ppat.1012456.s010.xlsx-CD163_MRC1-_Mac_2dpi-Unnamed_0
Genes (11): FCN2, CCL2, SAMTOR, RBPMS, PRTN3, ADORA2B, ADAMDEC1, CCL18, CCL5, IRF1, MT1E

Column: ppat.1012456.s010.xlsx-CD163_MRC1-_Mac_NX-Unnamed_0
Genes (87): SLC43A3, LGALS3, RETN, SLC11A2, CCL8, NXPE3, GADD45B, AIF1, TNIP1, SS18L1, KDM6B, CD83, SLC3A2, COXFA4L3, CD14, SQSTM1, ETS2, NFKB1, MCEMP1, ABCG1, TREM1, SYN2, CTSD, NBN, CXCL8, CCL4L1, ELOVL5, ACSL5, G0S2, GBE1, MT2A, LIMK2, ATP13A3, TNFAIP3, SPECC1L, IL4I1, CEBPB, RRAGD, PPP1R15A, ALOX5AP, GPX1, WTAP, TNF, TNFSF10, PPARG, RILPL2, UBE2B, PLAUR, MT1X, PM20D2, IER3, PLIN2, STYXL1, MAP4K4, BTG1, RALA, LCN2, SLC16A10, ACOD1, THBS1, PIM3, SUCNR1, CYSTM1, SAMTOR, DUSP2, AREG, RBPMS, PDSS1, RNF19B, NFKBIA, TBC1D24, LDHA, SH3BP5, PLAAT4, SLC2A3, PLEK, ARHGAP32, FTL, SOD2, SPMIP1, PHACTR1, PLAU, FNIP2, LYZ, GPR137B, PRDX6, CXCL3

Column: ppat.1012456.s011.xlsx-CD163_MRC1_Mac_2dpi-Unnamed_0
Genes (79): DNPEP, TMEM123, SIGLEC1, GIMAP4, IFI44, RNF167, ITM2B, OAS2, PSMB9, OAS1, CD69, GBP3, IFIT1, CDA, C1QC, ISG20, HERC5, SLAMF9, LGALS3BP, GM2A, SLFN5, ISG15, SRGN, ZNFX1, TNFSF10, PLAAT3, RSAD2, CCL8, MARCO, APOL2, S100A4, MX2, UBE2L6, S100A8, KCNH7, PLAAT4, SLC25A6, IFI35, PLAC8, NIBAN1, TNFSF13B, PSME2, OAS3, IFIT2, LGALS3, IRF7, STAT1, LAP3, OASL, IFIT5, FOLR2, CXCL10, CIMAP1B, IL1RN, SYN2, MX1, IFI6, SDC3, CMPK2, CHIT1, BST2, CCL2, ADAMDEC1, RNF213, RIGI, APOBEC3A, APOL6, EPSTI1, CELA2B, IFIT3, GCN1, PARP14, DDX60L, IFI44L, STAT2, SERPINE1, CPM, CD14, IFI27

Column: ppat.1012456.s011.xlsx-CD163_MRC1_Mac_NX-Unnamed_0
Genes (14): MX1, ISG15, IFI27, IL1B, NFKBIA, GBP3, G0S2, MARCO, CCL4L1, IER3, IFI6, IRF1, FOLR2, CXCL10

Column: ppat.1012456.s011.xlsx-CD163_MRC1_TREM2_Mac_2dpi-Unnamed_0
Genes (102): GIMAP4, S100A4, C1QC, SPATS2L, CD69, CKB, UBE2L6, LAP3, RGS1, IFI44L, CD52, CXCL10, C1QB, TNFSF10, DSE, ARNT, SERPING1, MX2, PLAC8, CD14, TMEM123, APOL6, FMNL2, CPM, TNFSF13B, IFIT2, MX1, KCNH7, CIMAP1B, APOL2, SOD2, EIF2AK2, SAMD4A, SP110, APOBEC3A, CD38, ITM2B, HERC6, CDA, IFI6, GCN1, PSMB9, CXCL11, OAS2, DDX60, SDC3, LGALS3, PSMB8, IRF7, SLC25A6, IFI35, PLA2G4C, PLAAT4, ISG15, DDX60L, STAT1, LILRB4, EEF2, RSAD2, IFIT5, BST2, ADAMDEC1, CCL18, CCL2, SP100, S100A8, OAS3, CMPK2, SIGLEC1, PLTP, NAPA, SLFN5, RIGI, SAMD9L, EPSTI1, PARP14, DHX58, OAS1, IFI27, IFI44, RNF213, IFIT1, NIBAN1, LGALS3BP, PSME2, SRGAP2, CCL4L1, ACP5, PLAAT3, IL1RN, CCL3, HERC5, GBP3, OASL, SRGN, COXFA4L3, ISG20, PML, IFIT3, SCIMP, CCL8, DNPEP

Column: ppat.1012456.s011.xlsx-CD163_MRC1_TREM2_Mac_NX-Unnamed_0
Genes (71): GADD45B, CIMAP1B, APOC2, IFI27, PLP2, STAT1, IL1B, ACAD10, SOD2, JUN, TIPE3, APOL6, PLAAT3, DUSP2, CCL18, APOBEC3A, DSE, LGMN, TNF, CXCL9, SERPING1, AKR7A2, PSME2, UBE2L6, CHCHD6, CEACAM5, EPSTI1, IFIT2, IER3, IRF1, CXCL10, MX1, LTA4H, ARNT, IFI44L, APOL2, PLAAT4, PSMB9, CYP3A5, ACO1, LILRB4, CCL3, CYP2S1, ZFP36, ATP1B1, RNASE6, MX2, CCL2, CHIT1, ISG15, RARRES1, C3, AZU1, CCL4L1, PLTP, LY86, LIPA, GIMAP4, CXCL11, ACP5, MARCO, GBP3, PLAC8, CD14, TREM2, CD83, CSTB, LYZ, IRF7, IFI6, PPP1R15A

Column: ppat.1012456.s011.xlsx-CD163_MRC1-_Mac_2dpi-Unnamed_0
Genes (455): ACSL1, FOS, LPP, JARID2, GIMAP4, APOL2, IFIT3, SDCBP, RALGAPA2, OAS1, RUNX1, RC3H1, NUCKS1, ETS2, ABR, SEMA4A, IRF5, ZFP36L1, TRAF3, P2RY8, LILRB4, CFD, CTSS, CD81, DYNLT1, RAB44, ELOVL5, SMAP2, SLC12A6, LSM2, MT1E, PTBP3, MMP9, TREX1, ARHGAP26, TANK, IFI27, CD44, ALCAM, CNN2, SPATS2L, RAP1A, ARF5, PLAAT4, STAT1, SLC2A3, ISG15, SYK, ACAD10, SCIN, SPAG9, IGFBP4, IL15RA, EML4, HPCAL1, CD274, NT5C3A, CNST, PREX1, JAK2, LCP2, DOCK5, RBMS1, BST2, PHLDA2, FOSL2, CALR, CCL8, CD300E, CKB, HERPUD1, BCL2A1, PRDX5, PLBD1, CEP85, HIP1, RASSF2, DUSP1, NR1H3, RBM47, ALPK1, MAP1LC3B, PLA2G4C, PIK3R5, MPZL1, LAPTM5, ABCA1, PSMB8, CYSTM1, ATP6V1C1, PSMB10, DTX3L, XIAP, CXCL11, INSIG1, RGS10, LGALS3BP, RAC2, VASP, SYN2, SLFN13, COXFA4, CCNL1, IFI44L, MORC3, GADD45B, VCAN, GSAP, IRF7, AZU1, CYBA, YPEL3, CD68, DNASE2, GIMAP6, OSBPL8, PPP1R35, CD9, AGK, CLEC4A, RETN, SERPING1, RNF114, PSMB9, BID, IL13RA1, SQSTM1, FCAR, PSMD11, GBP3, ATOX1, PTPRC, MAML3, MX2, CAMP, TMEM123, G0S2, RGL1, TUBA1C, ASAH1, MTMR3, CTSB, SAMSN1, CGAS, KCTD14, TREM1, RNF24, FN1, LENG8, DNPEP, OASL, ATP9B, ZFAND3, SLC43A3, LFNG, TFPI2, CAMK1D, IL1RAP, PRELID1, KCNMA1, NBR1, ADAM17, RAB7B, ACTN1, HMGA1, EXT1, NAAA, DDX60, RRAGD, FPR3, MRFAP1, CEBPD, SAMD4A, TUT7, SAMD9, CMPK2, SSR3, DSE, BASP1, LAIR1, PRDX6, PLAU, NEDD9, RNF130, TXNRD1, TALDO1, CKLF, ADAP2, RSAD2, LYST, STYXL1, PLAC8, AAK1, XYLT1, NLRP12, PLD3, CD14, CBR1, ISG20, NAGK, NFKBIA, HSH2D, RTCB, RIGI, LAMP1, MID1IP1, FCN1, PGD, TNNI2, PSMA4, CREB5, SS18L1, PSMF1, RESF1, SLC8B1, IGFBP7, RGS2, SGMS1, DOP1B, GNG2, ZFYVE26, UBE2L6, PM20D2, SH3BP5, LIMK2, KYNU, AGPAT3, MPP1, OAS2, SORL1, CTSH, RAB32, IFNGR1, GPCPD1, SDC3, FTL, PSMA5, TNFSF10, MAP4K4, CCRL2, TMEM179B, EPSTI1, PXN, CUL1, ACSL5, NAPA, CXCL3, ANXA5, ITM2B, REL, TMEM51, PLIN2, SH3BGRL, ACSL4, CCL5, LAP3, C5AR1, BAK1, VMO1, ZBP1, CHST11, CD83, USP8, HMOX1, TNFSF13B, KCNH7, IFI16, MOV10, APOL6, LCP1, SIGLEC5, HNRNPC, PARP14, FMNL2, SGK1, YWHAH, ADK, GBE1, TCF7L1, IFIT5, TNF, BTG2, PPP3CA, ITGAX, CNIH4, CD38, STAT5B, DNMT1, CACNB4, FAM111A, STX3, MPEG1, WAC, CD36, PLEKHO1, IFI44, NR4A1, ADA, HERC6, ALOX5AP, WBP1L, PPP1R15A, ANKRD44, LHFPL2, LITAF, MRPL40, SLC25A6, CD52, MX1, ZNF506, RNASE6, JUN, IFI35, NXPE3, CHD4, S100A4, PI4K2B, FNDC3B, GATAD2A, PLAAT3, VPS13D, ICAM1, PNP, ASH1L, OAS3, LILRA1, FBXO6, PABPC1, UNC93B1, VAV1, PTAFR, SCIMP, NMI, ERO1A, MDM2, CASP1, TSC22D3, SAT1, SOCS1, MAP3K5, TCF25, IFI6, PELI1, IRAK3, CXCL8, SLC38A5, IPCEF1, NUMB, VSIR, VAMP8, DMAP1, GCH1, RIPOR2, AMZ2, GAB2, NEURL3, ADAMDEC1, KDM6B, DPYD, FGR, GIMAP8, LIPA, TNK2, NPL, CD86, FABP5, SARS1, ARHGAP24, CXCR4, SLC38A1, DHX58, IL4I1, SP100, ZFP36, SHFL, GSK3B, NOTCH2, CAPG, MRC1, IL7R, FAU, SCN1B, CD47, GPR137B, SNX10, PLA2G2D, RAB20, ATP6V0A1, IFIT2, PICALM, TRPS1, IL2RG, ALOX5, LTA4H, CASP5, BHLHE40, CLEC2B, MEFV, CAB39, S100P, TNFSF14, BRAF, PHF11, NCBP2, APOBEC3A, CPVL, MBP, ABI3, JAK1, ANKRD12, KATNBL1, LGALS3, PRTN3, HERC5, PPARG, EIF2S2, BTG1, IFIT1, ALDH3A2, DAAM1, SCARB2, RNF149, ABTB3, BCL3, HNRNPH2, NFAT5, NR3C1, SIGLEC1, SLFN5, DENND4A, TMEM14A, CSF1, ACP5, SAMD9L, ECM1, STAT5A, BORCS7, COXFA4L3, IL1RN, CIRSR, CEBPB, PTPN12, PSMA2, IQSEC1, MT1X, SVBP, PLEK, APOBEC3D, NFKB1, ERBIN, ITCH, SNX6, PHACTR1, RAD51B, CPM

Column: ppat.1012456.s011.xlsx-CD163_MRC1-_Mac_NX-Unnamed_0
Genes (39): RUNX3, S100A4, CD81, PSMB8, APOL2, UCP2, PARP6, MX1, SDC2, SIGLEC1, SERPING1, GBP3, SRGAP1, FMNL2, SDC3, PLAC8, IFI27, VMO1, PNP, OSBPL8, PLAAT4, BST2, IFI6, IRF1, SAMD4A, LAP3, ANXA5, SPATS2L, APOL6, PSMB9, CXCL10, EPSTI1, CD14, ISG15, STAT1, PLAAT3, IRF7, ANPEP, SATB1
